Paper: PMC11173608
Gene lists read by software from the paper's tables and supplementary files (Rummagene). Names were converted to human gene symbols, whatever the organism studied; row order is not kept.

Column: molecules-29-02594.nxml-Table_1-Unnamed_0; molecules-29-02594.nxml-Table_2-Unnamed_0
Genes (21): ADSL, ADSS2, CEPT1, CMPK1, CRLS1, DCTD, DHCR24, EBP, FDFT1, GK, GMPR2, HMGCR, LSS, MVD, MVK, NSDHL, PGS1, PMVK, PTDSS2, SC5D, SQLE
